Gene lists read by software from the paper's tables and supplementary files (Rummagene). Names were converted to human gene symbols, whatever the organism studied; row order is not kept.

Genes (9): SERPINA4, SERPINB5, SERPINI1, SERPINB1, PI3, SERPINB8, SERPINB10, SERPINE2, SERPINB9
Column: 41598_2022_Article_18247.nxml--Name
Caption: velocities and the aerogels absorbed energy percentage at different velocities are listed in Table **2**  Ballistic impact test results for the polyimide aerogel blocksPI-1PI-2PI-3PI-4PI-5PI-6-API-6-BPI-7PI-8PI-9PI-10PI-11PI-12

Paper: PMC9385616
